Source: Rummagene, which extracts columns of genes from supplementary tables. Genes are given as human symbols even where the study used another organism, and not in the table's order.

Genes (10): PIWIL1, FMR1, DDX20, AGO2, DICER1, RAN, TARBP2, XPO5, AGO1, GEMIN4
Column: bsr-38-bsr20180072.nxml--Gene
Caption: not analyze the association of polymorphisms in other miRNA-machinery genes, which were listed in **Table 5**  Reviews of the other miRNA-machinery gene polymorphisms studied in regard to cancer riskXPO5RANDICER1TARBP2AGO1AGO2HIWIGEMIN3GEMIN4FMR1

Paper: PMC6019356
